Source: Rummagene, which extracts columns of genes from supplementary tables. Genes are given as human symbols even where the study used another organism, and not in the table's order.

Genes (11): NRP2, FLT1, ACTB, NRP1, EPHB4, PECAM1, KDR, HEY2, DLL1, DLL4, FLT4
Column: v1.xml-Table_I-Gene

Genes (11): FLT4, KDR, HEY2, DLL4, EPHB4, NRP2, HES1, ATP5F1B, NRP1, FLT1, EFNB2
Column: v1.xml-Table_II-Gene

Paper: PMC4915927
